Paper: PMC3673319
Gene lists read by software from the paper's tables and supplementary files (Rummagene). Names were converted to human gene symbols, whatever the organism studied; row order is not kept.

Column: SRCM2013-520858.pdf-5-AKT1
Genes (6): AKT2 AKT3 ALK BRAF CDK4 CSF1R

Column: SRCM2013-520858.pdf-5-CTNNB1
Genes (6): EGFR ERBB2 ERCC6 FBXO4 FBXW7 FES

Column: SRCM2013-520858.pdf-5-FGFR1
Genes (6): FGFR2 FGFR3 FGFR4 FOXL2 GNA11 GNAQ

Column: SRCM2013-520858.pdf-5-GNAS
Genes (6): HRAS IDH1 IDH2 IGF1R KDR KIT

Column: SRCM2013-520858.pdf-5-KRAS
Genes (6): MAP2K1 MAP2K2 MAP2K7 MET MYC NEK9

Column: SRCM2013-520858.pdf-5-NRAS
Genes (6): NTRK1 NTRK2 NTRK3 PDGFRA PIK3R1 PIK3R4

Column: SRCM2013-520858.pdf-5-PIK3R5
Genes (6): PKHD1 PRKCB RAF1 RET SMO SOS1
